Paper: PMC5702211
Gene lists read by software from the paper's tables and supplementary files (Rummagene). Names were converted to human gene symbols, whatever the organism studied; row order is not kept.

Column: 12958_2017_310_MOESM3_ESM.xls-Fluidigm_results_in_vitro_data-Fluidigm_results_in_vitro_data_Ct_values
Caption: with low expression levels in some samples were PTGS2, FADS1, and HSPA1A (Additional file **3**)  Full data set of expression profiles from in vitro derived embryos. (XLS 68 kb)
Genes (35): APEX1, ASCL2, BAX, CCL26, CD9, CDH1, CDX2, CYP51A1, DNMT3A, EEF2, FADS1, GATA3, GATA4, GNAS, HSPA1A, IFNAR1, IGF2, LDLR, LGALS1, LIF, NANOG, NEFL, NHERF1, NID2, NOS2, OVGP1, PLOD2, POU5F1, PTGS2, SERPINE1, SLC2A5, SMPD2, SOX2, SPP1, SREBF1
